Source: Rummagene, which extracts columns of genes from supplementary tables. Genes are given as human symbols even where the study used another organism, and not in the table's order.

Genes (13): PECAM1 CCL2 MMP7 MMP1 ADIPOQ MPO SELE IL10 SPP1 SELL IL6 TIMP1 CRP
Column: 1741-7015-10-157.nxml--Unnamed_0
Caption: of preanalytic variability including differential protein degradation among specimens. Significant differences were detected in 1**2**  Multiplex proteomics analysis of the coronary artery disease (CAD) and normal (NOR) patient groupsOPNVCAMAPO-A1IL-6MPOIL-1βNT-pBNPFibrinogenAPO-B100ResistinCRPIL-10MMP1LeptinACRP30MMP7TNFαIFNγL-selectinMCP1PECAM-1TIMP1E-selectinTM

Paper: PMC3566965
